Paper: PMC8913936
Gene lists read by software from the paper's tables and supplementary files (Rummagene). Names were converted to human gene symbols, whatever the organism studied; row order is not kept.

Column: DataSheet_2.xlsx-S8-Table_S8_List_of_predicted_upstream_regulators_that_related_to_overexpressed_proteins_in_OVA_FLU_mice
Caption: analysis identified 3,466 unique peptides corresponding to 1,221 individual proteins in OVA group ( **Table S1**)  Click here for additional data file
Genes (43): AGT, APP, CD28, CEBPB, CSF3, CST5, CTSG, EGFR, EIF4E, ELAVL1, IFNA2, IFNB1, IFNG, IKZF1, IL10RA, IL15, IL1A, IL1B, IL2, IL6, IRF1, IRF3, IRF7, LARP1, MAPK1, MLXIPL, MYC, NFE2L2, NOS2, NRAS, OSM, PIK3CG, PML, PNPT1, PRL, RELA, RICTOR, SENP3, SIRT1, STAT1, TNF, TP53, TRIM24
